Paper: PMC12705435
Gene lists read by software from the paper's tables and supplementary files (Rummagene). Names were converted to human gene symbols, whatever the organism studied; row order is not kept.

Column: 43587_2025_984_MOESM1_ESM.pdf-36-Unnamed_3
Genes (14): CALCR, CD46, CD99, EGF, FN1, GAL, GRN, IGF1, MIF, PECAM1, SELPLG, SEMA3F, SPP1, TNF

Column: 43587_2025_984_MOESM3_ESM.pdf-6-Unnamed_0
Genes (12): AR, AXL, COBL, ELF5, FOXA1, FOXC1, KRT14, KRT19, KRT6B, PROM1, RBM47, SOX10

Column: 43587_2025_984_MOESM4_ESM.xlsx-TNBC_-_METABRIC_DEGs-Figure_1_METABRIC_TNBC_DEGs
Genes (656): A2M, ABCC11, ABI3BP, ACE2, ACKR1, ACOX2, ACTA1, ACTG1, ACTG2, ACTR3B, ADAMDEC1, ADH1A, ADIRF, ADM, AGR3, AHNAK2, AIF1L, AK4, AKR1B15, AKR1C2, AKR1C3, AKR1C4, ALCAM, ALDH1A1, ALDH1A3, ALDOA, ALKAL2, ALOX15B, ALOX5AP, ALPL, AMTN, AMY2A, ANGPTL4, ANKRD30A, ANKRD36B, ANXA8, APCDD1L, APOBEC3A, APOC1, APOD, APP, AQP9, ARL9, ART3, ASS1, ATP1B1, ATP6V1B1, AZGP1, BAIAP2L2, BAMBI, BANK1, BBOX1, BCL11A, BCL11B, BNIPL, BPIFB1, BST2, C19orf33, C1QB, C1R, C1orf116, C2CD4B, C3, C5orf46, C9orf152, CA12, CA2, CA9, CALB2, CALML3, CALML5, CAMK1G, CAMK2N1, CAMP, CAPN13, CAPS, CASP14, CBX2, CCL13, CCL14, CCL19, CCL21, CCL3, CCL3L3, CCL4, CCL5, CCL8, CCN1, CCN2, CCN5, CCNB2, CCND1, CCND2, CCNE1, CCR7, CCZ1B, CD163, CD163L1, CD19, CD2, CD24, CD247, CD36, CD37, CD38, CD3D, CD48, CD52, CD6, CD74, CD79A, CD79B, CD8A, CDC20, CDCA5, CDCA7, CDH1, CDH2, CDH3, CDKN2A, CEACAM1, CEL, CEMIP, CENPV, CENPW, CFB, CFD, CGN, CHI3L2, CIDEA, CIDEC, CILP, CITED4, CKB, CKMT1B, CKS1B, CLCA2, CLDN1, CLDN10, CLDN3, CLDN8, CLIC3, CLPSL1, CMBL, CNTNAP2, COBL, COCH, COL10A1, COL11A1, COL12A1, COL17A1, COL1A1, COL1A2, COL22A1, COL2A1, COL4A5, COL8A1, COL9A2, COLEC12, COMP, COXFA4L2, COXFA4L3, CPA3, CPA4, CRABP2, CRACR2B, CRIP1, CRYAB, CSN3, CST1, CST6, CT45A6, CTHRC1, CTSG, CTSK, CTSV, CX3CL1, CXADR, CXCL10, CXCL12, CXCL13, CXCL14, CXCL17, CXCL8, CXCL9, CXCR4, CXCR5, CYB5A, CYB5R2, CYP1B1, CYP2J2, CYP4X1, CYP4Z1, DCN, DEFB1, DHRS9, DIO2, DKK1, DLK1, DMKN, DNAJC12, DPT, DRC9, DSC2, DSG3, DSP, DUSP1, E2F2, ECRG4, EEF1A2, EFEMP1, EFHD1, EGFL6, EGR1, EGR2, EHF, ELAPOR1, ELF3, ELF5, EPPK1, EPYC, ERAP2, ERBB2, ERP27, ESR1, EVI2B, EYA2, F13A1, FABP4, FABP5, FABP7, FAM171A1, FASN, FBLN1, FBLN2, FBP1, FBXO32, FCER1A, FCGBP, FCMR, FDCSP, FGFBP1, FGFR3, FGG, FMO3, FNDC1, FNTB, FOLR1, FOS, FOSB, FOXA1, FOXC1, FOXM1, FOXQ1, FRZB, FTH1, FZD9, GABBR2, GABRP, GAL, GATA3, GBP4, GBP5, GGH, GIMAP7, GJA1, GJB2, GLDC, GLYATL2, GNLY, GPRC5C, GPT2, GPX3, GRP, GSDMC, GSTA1, GSTA2, GSTM2, GSTO2, GSTT1, GYPC, GZMA, GZMB, GZMK, H1-2, H2AC19, H2AC20, H2AC25, H2BC12, H2BC5, H4C8, HACD1, HBA2, HBB, HCST, HEY2, HFE, HLA-A, HLA-DOA, HLA-DPA1, HLA-DQA1, HLA-DQB1, HLA-DRA, HLA-DRB1, HLA-DRB4, HMGCS2, HOPX, HORMAD1, HOXA5, HOXB2, HOXB5, HPGD, HRCT1, HSD17B2, IDO1, IFI27, IFI44L, IFI6, IFIT1, IFIT3, IGF2BP2, IGF2BP3, IGFBP5, IGLL1, IL7R, IMPA2, INAVA, IRF8, IRX2, IRX3, IRX4, ISG15, ITM2A, JCHAIN, KANK4, KCNG1, KCNK12, KCNMB1, KHDRBS3, KIF1A, KIT, KLK5, KLK7, KLRB1, KRT14, KRT15, KRT16, KRT17, KRT18, KRT19, KRT23, KRT5, KRT6A, KRT6B, KRT7, KRT8, KRT81, KRT86, LAD1, LALBA, LAMB3, LAMC2, LAMP3, LAPTM4B, LBP, LCN2, LCP1, LDHB, LEMD1, LGALS7, LMTK3, LOXL4, LPL, LRRC26, LTB, LTF, LUM, LYZ, MACROH2A2, MAEL, MAGEA4, MAL, MAL2, MAOA, MAP4K1, MARCO, MATN2, MB, MDK, MELK, MESP1, MFAP4, MFAP5, MFGE8, MGP, MGST1, MIA, MLLT11, MLPH, MME, MMP11, MMP12, MMP7, MMP9, MOCOS, MOXD1, MS4A6A, MSLN, MSMB, MT1E, MT1G, MT1H, MT1X, MUC1, MUC16, MX1, MYB, MYBPC1, MYC, MYH11, MYLK, MZB1, NAV2, NCALD, NCCRP1, NDUFC2, NELL2, NFIB, NFIX, NFS1, NKG7, NLRP2, NMU, NQO1, NUPR2, ODAM, OLFM1, OLFM4, ORM1, ORM2, OSR1, PAGE2, PANX2, PCDHB2, PCOLCE2, PCP4, PCSK1N, PDE4B, PDGFRL, PDK4, PDZK1IP1, PEG10, PEG3, PERP, PFN2, PGBD5, PGC, PHGDH, PHLDA1, PI15, PI3, PIGR, PIM2, PIP, PITX1, PKIB, PKP1, PLA2G2A, PLAAT3, PLAAT4, PLAC8, PLAC9, PLEK, PLEKHB1, PLEKHS1, PLIN4, PODN, PON3, POSTN, PPP1R14C, PPP1R1A, PPP1R1B, PRAME, PRC1, PRKAR1A, PRKCB, PROM1, PROM2, PRR15L, PRR36, PRR4, PRSS8, PSAT1, PSMB9, PTGDS, PTGS2, PTH2R, PTPRCAP, PVRIG, QPCT, RAB25, RAC2, RARRES1, RARRES2, RASAL3, RASD1, RASD2, RBP1, RBP7, RDH10, REEP6, RERG, RGS1, RGS2, RNASE1, RNF150, ROPN1, ROPN1B, RPL14, RPRML, RPS25, RPS26, S100A16, S100A7, S100A7A, S100A8, S100A9, S100P, SAA1, SBK1, SBSPON, SCD, SCGB1D2, SCGB2A1, SCGB2A2, SCGB3A1, SCNN1B, SCRG1, SDC1, SELENBP1, SELENOP, SELL, SERHL2, SERPINA1, SERPINA3, SERPINA5, SERPINB5, SERPINE2, SERTAD4, SEZ6L2, SFN, SFRP1, SFRP2, SFRP4, SGCE, SHC4, SKAP1, SLC26A3, SLC2A1, SLC39A8, SLC40A1, SLC5A6, SLC7A2, SLC7A5, SLPI, SNORC, SOD2, SORBS2, SOSTDC1, SOX10, SOX11, SOX8, SOX9, SPARCL1, SPDEF, SPIB, SPINK8, SPOCK1, SPOCK2, SPON1, SPP1, SRARP, SRGN, SRPX, STAC2, STAT1, STC2, SULF1, SUSD2, SVEP1, TACSTD2, TAGLN, TBC1D10C, TCIM, TCN1, TENT5C, TF, TFAP2A, TFAP2B, TFAP2C, TFF1, TFF3, TGFBR3, THBS1, THBS2, THBS4, THRSP, TIMP3, TJP3, TM4SF1, TM4SF18, TM7SF2, TMEM119, TMEM139, TMEM158, TMEM45A, TMEM79, TMSB15A, TMSB15B, TNC, TNFRSF12A, TNFRSF17, TNFSF10, TNFSF13B, TOP2A, TPD52L1, TPSAB1, TRIM2, TRIM29, TRIP13, TSPAN7, TSPYL5, TTYH1, TUBB2B, TUBB3, TUSC3, TYMS, UBD, UBE2C, UCHL1, UGT2B10, UGT2B11, UGT2B28, UGT2B7, VANGL2, VAV3, VCAM1, VGLL1, VPREB3, VTCN1, WLS, XAGE1B, XAGE2, XBP1, ZG16B, ZIC2

Column: 43587_2025_984_MOESM4_ESM.xlsx-ER_-_METABRIC_DEGs-Figure_1_METABRIC_ER_DEGs
Genes (656): ABCC11, ABCC8, ACKR1, ACOX2, ACTA1, ACTG1, ACTG2, ADAMDEC1, ADCY1, ADH1A, ADIRF, ADM, ADORA1, AEBP1, AFF3, AGL, AGR2, AGR3, AGTR1, AK4, AKR1C2, AKR1C3, AKR1C4, AKR7A3, ALB, ALDH1A1, ALDOA, ALDOC, ALOX15B, ALOX5AP, AMPH, ANG, ANKRD30A, ANKRD30B, ANKRD30BL, ANKRD36B, ANO1, ANPEP, APLP1, APOC1, APOD, ARNT2, ASCL1, ASCL2, ASS1, ATF3, ATP1B1, ATP6V1B1, AZGP1, BAMBI, BEX1, BEX2, BMP4, BMPR1B, BNIPL, BPIFB1, BRINP2, BST2, C19orf33, C1QB, C1R, C1S, C1orf115, C1orf116, C2CD4B, C3, C4B, C5orf46, C6orf141, C9orf152, CA2, CACNA1H, CALB2, CALML5, CAMK2B, CAMK2N1, CAPN13, CAPN8, CAPN9, CARTPT, CBLN2, CBX2, CCDC74A, CCL14, CCL19, CCL2, CCL21, CCL3, CCL3L3, CCL4, CCL5, CCL8, CCN1, CCN2, CCN5, CCND1, CCNO, CD163, CD163L1, CD2, CD24, CD247, CD36, CD3D, CD52, CD79A, CD79B, CD8A, CDH1, CDH11, CDH3, CEACAM5, CELSR2, CELSR3, CEMIP, CENPV, CEP15, CFB, CFD, CGA, CGNL1, CHAD, CHGA, CHGB, CHI3L2, CHST1, CIDEA, CIDEC, CILP, CITED1, CITED4, CKB, CKMT1B, CLCA2, CLDN8, CLEC3A, CLIC6, CMTM8, CNKSR3, CNTNAP2, COBL, COL10A1, COL11A1, COL12A1, COL17A1, COL1A1, COL1A2, COL2A1, COL3A1, COL4A5, COL5A1, COL5A2, COL6A1, COL6A3, COL8A1, COL9A2, COLEC12, COMP, COX7A1, COXFA4L3, CPA3, CPB1, CRABP2, CRACR2B, CRIP1, CRISPLD1, CRISPLD2, CRYAB, CST1, CST5, CST6, CST9L, CTHRC1, CTSD, CTSG, CTSK, CX3CR1, CXADR, CXCL10, CXCL12, CXCL13, CXCL14, CXCL9, CXCR4, CYB5A, CYBRD1, CYFIP2, CYP1B1, CYP2A6, CYP2A7, CYP2J2, CYP4B1, CYP4F22, CYP4X1, CYP4Z1, DACH1, DCD, DCDC1, DCLK1, DCN, DCPH1, DEFB1, DENND1B, DHRS2, DIO1, DNAJC12, DNALI1, DPT, DPYSL3, DSP, DUSP1, ECM1, ECRG4, EDARADD, EEF1A2, EFEMP1, EFHD1, EGR1, EGR2, ELF5, ELOVL5, ELP2, ENPP2, ENPP5, ENTREP1, EPSTI1, EPYC, ERAP2, ERP27, ESR1, F12, F13A1, FABP4, FAM234B, FAM3B, FBLN1, FBLN2, FBXL16, FCER1A, FCGBP, FCRLB, FDCSP, FGD3, FGFR3, FHL2, FLRT3, FNDC1, FNTB, FOLR1, FOS, FOSB, FSIP1, FST, FTH1, GABRP, GAD1, GALNT16, GAS1, GASK1B, GBP4, GDF15, GFRA1, GGH, GINS2, GJA1, GJB2, GLA, GLDC, GLRB, GLYATL2, GNLY, GP2, GPC3, GPC4, GPER1, GPR162, GPR183, GPR26, GPX3, GRB14, GRIA2, GRP, GRPR, GSTM1, GSTM2, GSTO2, GSTP1, GSTT1, GZMB, GZMK, H1-2, H2AC19, H2AC20, H2AC25, H2AC6, H2BC12, H2BC5, H4C8, HBA2, HBB, HDC, HES6, HFE, HLA-A, HLA-DQA1, HLA-DQB1, HLA-DRB1, HMGCS2, HOPX, HOXA5, HOXB2, HOXB5, HOXC13, HPGD, HPX, HSPA2, HSPB8, IER3, IFI27, IFI44, IFI44L, IFI6, IFIT1, IFIT3, IFITM1, IGDCC3, IGFBP2, IGFBP5, IGLL1, IGSF1, IGSF21, IL17RB, IL7R, INAVA, INSM1, IRS2, IRX2, ISG15, ISOC1, ITM2A, ITPRID2, JCHAIN, KANK4, KCNF1, KCNK1, KISS1R, KLF4, KLK12, KLK5, KRT14, KRT15, KRT17, KRT19, KRT6B, KRT7, KRT81, LAD1, LAMA3, LAPTM4B, LCN2, LIMCH1, LMO3, LMTK3, LRP2, LRRC17, LRRC26, LRRC31, LRRN2, LTB, LTF, LUM, LY6E, LYPD6, LYPD6B, LYZ, MACROH2A2, MAOA, MAPT, MATN2, MDK, MESP1, MFAP4, MFAP5, MGP, MGST1, MICOS10, MKX, MMP11, MMP7, MMP9, MRPS30, MS4A6A, MS4A7, MSMB, MT1E, MT1G, MT1X, MUC1, MX1, MXRA5, MYBPC1, MYC, MYH11, MYT1, MZB1, NAT1, NAV2, NDP, NDUFC2, NELL2, NFIB, NFIX, NFKBIZ, NIBAN1, NKD2, NKG7, NLGN4X, NLRP2, NOSTRIN, NOVA1, NPY5R, NQO1, NR2F1, NR4A2, NTN4, NTRK2, NTS, NUPR2, NXPH1, OGN, OLFM1, OLFM4, OPRPN, OSR1, PAK1, PBX3, PCDHB2, PCSK1, PDE4B, PDE5A, PDE8B, PDGFRL, PDK4, PDLIM1, PDZK1, PEG10, PEG3, PFKFB3, PGGHG, PGR, PHGDH, PHGR1, PHLDA1, PI15, PIEZO2, PIGR, PIP, PITX1, PKIB, PLA2G10, PLAAT4, PLAC9, PLAT, PLEKHS1, PLIN4, PNCK, PODN, PON3, POSTN, PPP1R1B, PPP1R3C, PPP2R2C, PRAME, PRKACB, PRKAR1A, PRODH, PROM1, PRRX1, PSD3, PTGDS, PTGES, PTHLH, PTPRT, PVALB, PYCARD, QDPR, RAB11FIP1, RAB38, RAMP1, RAMP3, RAP1GAP, RARRES1, RASD1, RASEF, RBM20, RBM24, RBP1, REEP1, REEP6, REPS2, RERG, RET, RETREG1, RGS1, RGS11, RGS2, RHOBTB3, RNASE1, RPL14, RPL21, RPLP1, RPS25, RPS26, RTN1, S100A7, S100A8, S100A9, S100P, SAA1, SBSPON, SCD, SCG2, SCGB1D2, SCGB2A1, SCGB2A2, SCGB3A1, SCUBE2, SDC1, SEC14L2, SELENOP, SEMA6A, SERHL2, SERPINA1, SERPINA11, SERPINA3, SERPINA5, SERPINA6, SERPINB5, SERPINE2, SERPINI1, SEZ6L2, SFRP1, SFRP2, SFRP4, SGCE, SGK3, SH3BGRL, SHISA2, SHROOM1, SKAP1, SLC1A1, SLC26A3, SLC27A2, SLC30A8, SLC38A1, SLC39A6, SLC40A1, SLC6A4, SLC7A2, SLC7A5, SLPI, SMOC2, SNAP25, SOCS2, SORBS2, SOWAHA, SPAG6, SPANXA2, SPANXB1, SPARCL1, SPINK8, SPOCK1, SPOCK2, SPON1, SPP1, SRARP, SRGN, SRPX, STARD10, STAT1, STC1, STC2, STEAP1B, STK32B, SULF1, SUSD2, SUSD3, SVEP1, SYBU, SYNPO2L, SYP, SYT1, SYT13, SYT17, SYT4, SYT7, SYTL2, TACSTD2, TAGLN, TAT, TCIM, TCN1, TEAD2, TF, TFAP2B, TFF1, TFF3, TGFBR3, THBS2, THBS4, THRSP, TIMP3, TM4SF1, TM4SF18, TMEM101, TMEM119, TMEM145, TMEM158, TMEM26, TNC, TNFRSF19, TNFSF10, TOP2A, TPD52L1, TPSAB1, TPSG1, TRH, TSKU, TSPAN1, TSPAN13, TSPAN5, TSPYL5, TUBA3D, TUBA3E, TUBB2B, TUBB3, TUSC3, UBD, UBE2C, UGT2B11, UGT2B28, UGT2B7, UNC5A, VANGL2, VAV3, VCAN, VGF, VTCN1, WDR72, WLS, WNK4, XAGE1B, ZBTB16, ZFP36, ZFP36L1, ZNF385B

Column: 43587_2025_984_MOESM8_ESM.xlsx-TNBC_all_LR_pairs-Unnamed_2
Genes (109): ANGPTL2, ANGPTL4, ANXA1, APOE, APP, AREG, C3, CCL19, CCL3, CCL3L3, CCL5, CCL8, CD46, CD55, CD6, CD69, CD86, CD99, CLDN3, CLEC2B, CLEC2D, COL1A1, COL1A2, COL4A1, COL4A2, COL6A1, COL6A2, COL6A3, CSF1, CXCL10, CXCL11, CXCL12, CXCL13, CXCL16, CXCL9, DLK1, DSC2, ENTPD1, EREG, F11R, FASLG, FGF7, FN1, GAS6, GJA1, GZMA, HBEGF, HLA-A, HLA-B, HLA-C, HLA-DMA, HLA-DMB, HLA-DOA, HLA-DPA1, HLA-DPB1, HLA-DQA1, HLA-DQA2, HLA-DQB1, HLA-DRA, HLA-DRB1, HLA-DRB5, HLA-E, HLA-F, ICAM1, IFNG, IGFBP3, IL10, IL16, IL34, JAG1, JAM2, KLK6, LAIR1, LAMA2, LAMA4, LAMB1, LAMB2, LAMC1, LCK, LGALS9, LPAR1, MDK, MIF, MPZL1, NAMPT, OSM, PDGFD, PECAM1, PLAU, POSTN, PPIA, PROS1, PTN, PTPRC, RARRES2, SDC1, SDC2, SELL, SELPLG, SEMA3C, SEMA4A, SIRPG, SLIT2, SPP1, THBS1, THBS2, THY1, TNC, TNXB

Column: 43587_2025_984_MOESM8_ESM.xlsx-TNBC_all_LR_pairs-Unnamed_3
Genes (77): ADGRA2, ADGRE2, ADGRE5, ALCAM, AR, AXL, BSG, C3AR1, CCR1, CCR7, CD34, CD36, CD38, CD4, CD44, CD47, CD74, CD8A, CD8B, CD99, CDH11, CLDN3, CMKLR1, CSF1R, CTLA4, CXCR3, CXCR4, CXCR6, DSG2, EGFR, F11R, F2R, F2RL2, FAS, FGFR1, FPR1, FPR3, GJA1, HAVCR2, JAG1, JAM2, KLRB1, LILRB1, LILRB3, LILRB4, LRP1, MERTK, MPZL1, MRC1, NOTCH2, NOTCH3, NR1H2, NR1H3, NUCLEOLIN, P4HB, PARD3, PDGFRB, PECAM1, PILRA, PLAUR, PLXNB2, PLXND1, PTGER4, PTPRC, ROBO1, RORA, SDC1, SDC2, SDC3, SDC4, SELL, SORL1, TLR4, TMEM219, TMIGD3, TNFRSF21, VCAM1

Column: 43587_2025_984_MOESM8_ESM.xlsx-ER_all_LR_pairs-Unnamed_2
Genes (129): ADM, ANGPT1, ANGPT2, ANGPTL2, ANGPTL4, ANXA1, APOE, APP, AREG, C3, CADM1, CCL14, CCL19, CCL2, CCL3, CCL3L3, CCL5, CD34, CD46, CD55, CD69, CD99, CDH1, CDH5, CEACAM6, CLDN3, CLEC2B, CLEC2D, COL1A1, COL1A2, COL3A1, COL4A1, COL4A2, COL6A1, COL6A2, COL6A3, COMP, CSF1, CSPG4, CXCL12, CXCL13, CXCL2, CXCL8, EDN1, EFNA1, EFNA4, EFNB2, ESAM, F11R, FGF7, FLRT2, FN1, GAS6, GDF15, GJA1, GJC1, GRN, GZMA, HBEGF, HLA-A, HLA-B, HLA-C, HLA-DMA, HLA-DMB, HLA-DOA, HLA-DPA1, HLA-DPB1, HLA-DQA1, HLA-DQA2, HLA-DQB1, HLA-DRA, HLA-DRB1, HLA-DRB5, HLA-E, HLA-F, ICAM1, IFNG, IGF1, IGF2, IGFBP3, JAG1, JAM2, JAM3, LAIR1, LAMA2, LAMA4, LAMA5, LAMB1, LAMB2, LAMC1, LCK, LGALS9, MDK, MIF, MPZL1, NAMPT, NTN4, OCLN, PDGFA, PECAM1, PGF, PLAU, POSTN, PPIA, PROS1, PTN, PTPRC, PTPRM, SDC1, SDC2, SELE, SELL, SELPLG, SEMA3C, SEMA3E, SEMA4A, SEMA4C, SPP1, TGM2, THBS1, THBS2, THBS4, THY1, TNC, TNF, TNFSF12, TNXB, VEGFA, VEGFB

Column: 43587_2025_984_MOESM8_ESM.xlsx-ER_all_LR_pairs-Unnamed_3
Genes (94): ACKR1, ACKR3, ADGRA2, ADGRE5, ADGRG1, AR, AXL, BSG, C3AR1, CADM1, CALCRL, CCR1, CCR7, CD34, CD36, CD4, CD44, CD47, CD74, CD8A, CD8B, CD99, CDH1, CDH11, CDH5, CEACAM6, CLDN3, CSF1R, CXCR4, CYSLTR1, EDNRA, EGFR, EPHA4, EPHB4, ERBB4, ESAM, F11R, F2R, F2RL2, FGFR1, FLRT2, FLT1, FPR1, FPR3, GJA1, GJC1, GLG1, HAVCR2, IGF1R, JAG1, JAM2, JAM3, KLRB1, LILRB4, LRP1, MPZL1, MRC1, NOTCH1, NOTCH2, NOTCH3, NOTCH4, NR1H2, NTRK2, NUCLEOLIN, OCLN, P4HB, PDGFRA, PDGFRB, PECAM1, PILRA, PILRB, PLAUR, PLXNB2, PLXND1, PODXL, PTGER4, PTPRC, PTPRM, RORA, RORC, SDC1, SDC2, SDC4, SELE, SELL, SELP, SORL1, SORT1, TEK, TGFBR2, TMEM219, TNFRSF12A, TNFRSF1A, UNC5B
